Paper: PMC8939063
Gene lists read by software from the paper's tables and supplementary files (Rummagene). Names were converted to human gene symbols, whatever the organism studied; row order is not kept.

Column: 12711_2022_715_MOESM1_ESM.docx-0-Unnamed_0
Caption: Incubation of eggs and housing of chickens for the selection lines (from generation **1**)  Additional file 1: Table S1. Number of selected sires and dams for the High and Low selection lines
Genes (5): BAG6, C6orf47, CLIC1, GPANK1, PRB3

Column: 12711_2022_Article_715.nxml--Generation
Caption: Incubation of eggs and housing of chickens for the selection lines (from generation **1**)  Descriptive statistics (averages, with standard deviations in parentheses) of total (IgTotal), IgM, and IgG KLH-binding natural antibody titers in a White Leghorn chicken population divergently selected for IgTotal, resulting in a High and a Low lineLowBaseG1G2G3G4G5G6G7Total
Genes (6): BAG6, C6orf47, CLIC1, GPANK1, MSH5, PRB3
